Paper: PMC8106578 (part 2 of 2)
Gene lists read by software from the paper's tables and supplementary files (Rummagene). Names were converted to human gene symbols, whatever the organism studied; row order is not kept.

Column: 18_2021_3822_MOESM3_ESM.xlsx-Table_S2g_Gran_-_RNAseq-Table_S2g_LATE_genes_detected_in_granulocytes_using_RNAseq
Caption: Supplementary file3 (XLSX 469 KB)
Genes (812): SSNA1, EMILIN2, YJU2, GLI1, IFIT5, TASL, BTG1, IL32, LILRA6, FGF11, MASTL, BBC3, PTPN2, BTRC, H4C11, E2F4, LSG1, ZNF254, LCN2, LNX2, MTMR14, TTC21A, STK25, MELK, TMEM33, SPRED1, CKS1B, HUS1, CTSG, RHOC, TMEM88, SHFL, TFEB, STAT3, OAS2, ZMIZ2, PTS, RSKR, TOP2B, CMTR1, SMARCD3, CLSTN3, PANK3, ENTPD7, NDC1, PPA2, ALOX5, RSBN1L, RUNX3, CNPY2, ZFY, HERC5, SLC30A5, NDUFAF7, S100PBP, CIRSR, CRHBP, MOV10, FLI1, MAN2C1, RUNDC1, VCF1, URM1, RNFT1, SLC8A1, BLVRB, CHD1, INPPL1, COQ9, TMEM91, HERC6, RSAD2, CD68, POLR3A, HACD4, GOLGA7, TMLHE, PDIA6, EHMT2, MAK16, ZKSCAN4, RNF103, TM9SF4, TTC38, SSPN, HAUS1, FSAF1, IL10RA, COPB1, CEACAM6, PPP1R10, DNASE2, CDC42EP2, MTERF2, RETN, NCOA7, SMIM20, AIG1, SUN2, HES4, DPY19L3, P2RY2, UCKL1, CMPK2, CEP164, DPY19L2, ARFGEF1, UCHL5, ILRUN, EPSTI1, ATF2, NT5DC1, PRKRIP1, TFAM, ZFP69B, MMP8, MROH6, BTN3A3, NEIL3, CD83, ARSL, TBC1D8, PPHLN1, HFE, BAIAP3, TXNDC11, TSPO, SEL1L3, LTA4H, CTSK, TCF25, ZDHHC21, TPRG1L, RPS4Y1, GPANK1, STAU2, CBL, KIFC3, TUFT1, UHRF2, UPF3A, KPNA1, TMEM123, RMND5A, UBE3B, DDIAS, H3C1, MEMO1, S100P, SNAPC1, TPK1, RPS6KA4, ZNF282, HINT3, TMSB4Y, ERMAP, LRRC23, EIF2AK2, MIER2, AKIRIN2, ZNF7, TOR1A, ANKRD11, DOCK10, ISG15, MKNK1, FFAR3, MAPK8IP3, ITM2A, DPYD, F5, CDYL2, PRTN3, JRKL, CATSPERE, RHOU, PROC, SLC3A2, SLFN5, ZNF432, GALNT1, RERGL, MPO, H4C1, TRIQK, TBC1D3H, ANKRD13A, CHM, ANKRD52, ARL1, TDRD9, ANXA7, H4C2, MPND, MSTO1, ZCCHC14, SEC63, MRPL42, PCGF5, SLC12A9, GCC1, TP53, SETD4, KAT6A, PSMA1, PXK, VCPKMT, CBX1, EID3, TATDN3, MACF1, TRIB2, H2AC16, PLEKHO1, UVSSA, SPECC1, ANKS1A, CD1D, ZCCHC2, ADAR, IFIT2, ERLIN1, ALDH2, MARCHF6, KYAT3, SGMS2, CDK6, DDX42, DNASE1L1, H2AC4, TENT5A, LENG8, LYPD3, MT2A, NEK9, RTF1, OXLD1, CLASP1, CD55, LYSMD2, YARS1, ANKRD49, BAG1, ZNF441, OR52W1, FAM216A, ZER1, ERF, GOLIM4, ZNF281, UPF3B, TNFRSF10D, ZNF217, DDOST, MOGS, THOC7, TAF15, LYSMD1, ZNHIT2, SND1, TUBD1, BCL6, LRRC59, ARHGEF3, PNPT1, MX1, DAD1, RAB12, ARHGAP15, S1PR1, EVI2A, MAST4, PMAIP1, CDC42EP3, SEC62, H2AC7, SEC14L1, SMC4, CKS2, OR52H1, USP10, KRTCAP3, DNAJC16, ERLIN2, DYNC1H1, ZNF407, NIPSNAP2, MPLKIP, SIGMAR1, CYTIP, MAT2A, MTHFD2, UBAP2, EGR1, BPI, ERMARD, KIF13A, ZNF565, DIS3L2, IFI44, CXCR1, SEC31A, TJP2, PPP2R3B, STK11IP, ZNF496, CAMP, CCDC7, IFIH1, OSER1, TRIM5, LEP, CDC50A, LEMD3, POLG, ZNF212, NDUFA8, TUSC2, GPCPD1, MYO15B, DCAF7, PTPN22, PHF23, KAT6B, FAM8A1, ACTR2, SP2, RIGI, TXN2, COX20, MSMO1, HELZ2, MED8, NOP14, EPHA4, H3-3B, PDHX, AOPEP, PHF5A, GMDS, GK3, ARSB, TST, XBP1, JADE1, ZNG1B, BTN2A2, DPF2, TMEM131, CCDC17, NDST2, FBXO30, TAS2R20, CYSLTR1, DNASE1, PLEKHF2, C1orf174, PDE8A, ACBD6, TSLIG1, SMIM26, AEBP2, C1orf162, SP140L, DDX60, KDM5D, LRSAM1, GRB10, ACAD10, EMC2, PCK2, HSPA5, MUSTN1, DEFA4, SNRNP70, CLIP1, MAP4K3, B3GALT4, SDHA, UBALD2, SAP30, IP6K1, ZNF101, FGF13, BTBD19, NDE1, PRUNE1, RDX, ZBTB1, TARDBP, MKRN2, ELANE, ERI1, STAT2, HECTD1, SLC11A2, CNP, H2BC17, USP9Y, AGPAT3, R3HDM1, SYNE3, DDX56, SEMA6B, EDC3, ACSS1, KLHDC7B, JAGN1, PDE2A, AGGF1, SCRN3, SAMSN1, S100Z, UTP4, ISG20L2, DUT, H4C5, MAD2L1BP, GGH, ADGRG3, SLC16A4, RFC2, TLE3, C4BPA, PANK2, OAS3, TMEM222, TTC1, INTS2, STARD10, CAMTA2, NPM1, ETV7, EMC9, POU5F1, STIMATE, HSD17B7, ZNF766, PGAM2, MARCHF8, CCDC121, BBS7, TMEM185A, PIP4K2C, PDRG1, CNTLN, RSPH9, FAM219B, CCDC66, PARP14, CCNDBP1, IFIT3, UNC93B1, H3C4, RAD17, H2BC5, GPRIN3, TCF7L2, TCP1, RSF1, CMTM3, SCARB2, P4HA1, PPTC7, ACO1, BTBD7, TRIM6, CFAP70, TSPAN31, CAPRIN1, VMA12, PAK2, POP5, ENPP2, FASTK, VPS4A, LTC4S, EIF1AY, MPC1, AGRN, SMC1A, NADK, IRF2BP2, STT3B, KRT23, MSL3, FRMD4B, ARHGEF5, TAS2R14, TSPAN17, RFWD3, ATP9A, CRELD1, TIPRL, MTRFR, GAS7, TMEM260, TAS2R30, HMBOX1, NUB1, ATXN2L, HNRNPA3, P2RX5, HNRNPA1, CSNK1A1L, SEC23A, MAGT1, NLRP6, COPA, RPL36A, GRSF1, PHTF1, EPHB1, CSF1, C1R, ENGASE, TRAF7, MGAM, ABCA13, NAPA, TBCCD1, CSF2RA, CSGALNACT2, CDC42EP4, TDP2, HUS1B, ABCG1, ADAMTSL4, RPS4Y2, JAK3, NFYC, SGSM3, HPRT1, HMGN2, WIPI2, SULT1B1, DDX3Y, USP27X, RFFL, DNAJC17, RAPGEF6, SUMF1, RAB8A, HARS2, ITGAX, ARMH3, DBF4B, TRIM14, FOXN3, UBQLNL, COA5, OAS1, SF3A3, CORO1B, C9orf78, ANXA5, TRPS1, ABCA1, H6PD, LPCAT4, ARHGEF17, ZNF197, KBTBD7, FOXK1, PPM1K, GLRX5, HSPA4, IGHMBP2, KIAA0930, PRAM1, AKAP13, DHRSX, FAR1, AARD, MFNG, LYAR, DNAL4, LY6E, MLX, RBM43, TMEM181, HMGB3, SFT2D2, AMT, CLEC16A, CEACAM8, GSTT1, TEX9, SP140, TMEM229B, DAPK1, CCDC92, PXDC1, IL1RN, MOCS3, PML, NUCB2, NSUN7, FLCN, RIDA, MAP3K20, KRT8, TOX, ZNF608, ZNF646, PDS5A, C15orf40, COX7C, MPEG1, AKIRIN1, RNF125, CDKAL1, ASMTL, LTAP1, SLC38A6, FMR1, RCN3, DNAJA3, PORCN, ZBTB38, TBC1D31, SON, OCIAD1, EIF3H, OASL, TNFSF13, IFT56, H2AC12, MAFG, ZNF107, SGK1, KLF3, MAN2A1, AKAP17A, RSRC1, COQ2, SKA3, SELENOK, H2AC13, ITPRID2, OR4F21, TRIM38, USP18, NCR1, FUBP3, ZNF106, FCGR1A, RANBP2, GET3, GIMAP4, ZNF347, HDLBP, IFI44L, GORASP1, H2BC15, NOP10, IQCE, MDM4, MAP1LC3B2, C19orf25, HSP90B1, GTPBP6, ZNF304, PYGO2, AZU1, SETD6, TCEA1, PVR, HOXA1, HPSE, PF4V1, TRRAP, DSC2, PLD2, NINJ1, FAM32A, IARS2, RIF1, TREX1, TRPM2, SNAP29, AFF2, EXOSC9, PIGC, AAR2, TRMT10B, FUNDC1, GBA2, CXCR4, TDG, KIF1B, DGCR6L, H2AC8, LIN37, TMEM140, SLFN11, LARP1B, BSG, HK3, TMEM107, CAPN1, CA4, EOLA2, H2BC12, IL3RA, SGF29, FBXO3, GTF3A, HSH2D, HMG20B, MED9, AP3S2, MS4A6A, UFSP1, GNAQ, ERMP1, ANKRD18A, MTG1, TMEM109, SMARCC1, IMMT, XAF1, GLRX2, MCEMP1, PCCB, CD52, DRAP1, NOD2, ITPR2, FAM76B, ZNF451, RNF40, TIMM10, FICD, SLC11A1, SGTA, GALNT2, ISL2, VPS72, SERPINB10, PABIR2, EHBP1L1, IFT52, ARID5B, H3C12, GTF2F2, PIGB, PPP1R12B, H4C6, LTF, CR1, CCDC97, ABCB10, RNF122, DDX49, TCAF2, TES, UQCRQ, UBE2Q1, RNF31, CLEC4D, RGCC, ATF3, VPS9D1, RASA2, MAP3K6, IFIT1, MS4A3, CXCL8, FKBP3, MCTS2, PARP12, ABCA2, H4C12, RIT1, RNF11, FSCN1, ABHD2, RAB23, GTF3C5, LDAF1, GALNT6, CEP57L1, NAIF1, CTNNB1, ANKRD50, FKBP11, POU5F1B, OXR1, PYGL, ANAPC4, CD38, CYBRD1, RELT, DGKA, ANO6, IFI6, DHX58, UBE2D2, AOAH, TNFSF10, RPA2, CD44, TOR1B, FKBP5, LENG9, ABCA7, MRPS5, ZNF652, H2AC15, GPR141, PHACTR4

Column: 18_2021_3822_MOESM3_ESM.xlsx-Table_S2h_LCLs_-_RNAseq-Table_S2h_LATE_genes_detected_in_lymphoblastoid_cell_lines_LCLs_using_RNAseq
Caption: Supplementary file3 (XLSX 469 KB)
Genes (865): RUVBL2, MICAL3, AASDHPPT, BBS9, FRY, MOAP1, MTMR6, SYNE3, TDRD3, YBX1, CCDC102A, ACAP1, PXDC1, ATG4A, ORAI2, KCNC4, NBN, TAX1BP3, WHRN, CCDC186, OSM, SLC25A10, PHC1, DBP, RUNX1, UBA1, TEDC1, PLP2, RCOR1, CCDC7, RHOBTB2, ZC3H12B, WDR31, TM7SF3, SIGLEC5, BRAF, PUM1, IFT80, UBE2A, CHCHD4, CTSZ, ZFY, WDFY4, XPC, ACSL4, COXFA4L2, ALDH1A2, ZBTB44, DNAAF2, NAP1L3, ABCA5, SPPL2A, KNSTRN, SDHAF2, PXYLP1, ELP1, B4GALT5, GALK1, FBXO16, ABHD14B, CLIP2, CHTF18, CFAP70, CCR4, N4BP2, NPLOC4, PEX11B, TRAFD1, PTPN1, ATXN10, CDC25B, INPP1, TDG, SLC35B3, TCOF1, BRAP, METTL8, RAB26, ABCA10, BICD2, CLDN11, SOBP, NEK11, WDR90, BBOF1, DNM1L, CHCHD6, AKIRIN1, LRRC45, CSTPP1, PXN, DNMT3A, BTBD10, NIPAL4, ITGB3, ZNF680, BPNT1, VPS29, RASAL3, TCF4, ADK, SLC25A1, ZNF566, TAF9B, ASAH2B, PKMYT1, SEC31A, CRIP3, ACYP2, CCDC191, MYLIP, PMVK, ATP6V1E2, FBXW7, BID, GDF11, TMSB4Y, CD1D, TCF7L2, HCFC1R1, VAPB, SAMD4A, TSPAN31, RGPD1, KLRK1, EXT1, CLEC17A, VPS8, RC3H1, LOC728743, MTCL2, SH2D3A, LHPP, H3C6, CCDC15, EXOSC5, CPNE3, HACL2, AKAP17A, LIG1, ZNF287, INA, SLC47A1, HTR2B, ANKRD44, ISOC2, RNF125, SLC12A2, SPIC, MCM5, GNPNAT1, QPCTL, SMG8, CCNDBP1, DNASE2, RIMOC1, DOT1L, ACTG1, KIAA1586, GDPD1, SEMA4D, PREB, SNX20, SLC25A6, LTB4R2, SRSF2, MAP4K1, AKNA, PCK2, TONSL, NSMF, OTUD6B, TPCN2, RASA1, HFE, ZDHHC1, FANK1, TOR1A, HSF5, KLHL9, RARS2, DEF6, CCDC88B, SIRPB1, D2HGDH, BCL2L12, BTF3L4, AHI1, CKAP4, HLA-DMA, DPF2, SBF2, CNTNAP1, PRR13, ZNF334, ARHGEF12, TP53BP1, PSMC4, ACSS1, MYO9A, OGFOD1, TSPYL4, DACT3, ZNF518A, MORN4, PCP4L1, FBXO41, ENAM, SAAL1, IRAK1BP1, GPRASP2, CORO7, MOB1B, CEP72, ZNF792, HOXB6, PTMA, HIC1, MYF6, PKD2, SMYD4, CYP2R1, TMEM230, AAGAB, FCRL2, MED17, SNF8, RNF32, FSTL3, TMEM267, IFITM3, POLQ, SLC25A5, ZNF736, RAD21, GPER1, SCD, ZNF827, VPS13B, SHMT2, DYNLT3, ANKRD49, RND1, KDM5B, SLC41A1, APOBEC3D, C1orf50, ZNF318, CCNF, TYW2, BKGD, RNH1, SARAF, ANKIB1, SNX19, ASPA, MRPL38, DCAF17, PURG, MZT2B, CCL17, TBC1D1, ABCC10, AMER1, STK10, PRKAA1, UBALD1, CNEP1R1, YAE1, VCAN, TMEM67, BAZ2B, LY9, NCKAP1L, BCL2L13, SH3GLB2, CNOT7, TRIM14, MAT2B, GNB5, KLRC4, PDE4B, STT3B, PYGL, PARP3, PPM1N, PTPN6, ECSIT, DZIP3, MAP7, SPIN1, SPTBN2, SMIM20, MLLT11, S1PR4, TPI1, RBMS2, PARP16, MRPL19, DNAAF5, CYBA, PGAP1, ETV6, ABRAXAS2, BEND3, UBE3B, TMEM131, OSBPL3, FBXW5, AKAP12, DHRSX, IRAK1, WWTR1, AP5M1, PPP6R1, CDCA3, CHSY1, LRRC58, HACL1, ZNF276, RASGRF1, LGALS3, GGTLC2, SDCCAG8, FTO, GPRC5A, GALE, RASGRF2, DOK3, CETN2, ERICH3, PAIP2, GRSF1, MGMT, ZNF292, NPAT, DIS3, PAGR1, SMPD4, MRPS26, GFOD1, GATA4, LONRF1, IMPA1, BMPR2, EIF1AY, NR6A1, ZNF608, PABIR1, FASTKD1, SLC19A1, BOLA2B, TMSB10, NCOA1, ANKRD13C, EBP, PTER, STYK1, PIM1, BPGM, CD47, CD226, DCPS, MSRB2, PIAS2, SPI1, SNX9, PHYH, CSNK1G2, TPM4, MRPS6, ESYT1, KLF12, NAXE, CASD1, CD1C, OTUD7B, CHM, CISD3, CFP, SCNN1B, COQ8A, PPM1L, APPBP2, HDGF, KDM5A, CCDC85B, RSPRY1, HTT, FAM78A, IFT56, CCDC88C, PLA2G6, FAM161B, HERC4, EDC3, ARID4B, RNF207, METTL3, YTHDF3, PCED1B, WDFY2, HNRNPF, RUSC1, GATAD2A, USF1, EYA4, TTF2, PPP3CC, PEAK1, LILRA2, RNFT1, REEP4, SYN1, CLIP3, HNRNPLL, VPS41, KCND1, GTPBP6, DUSP6, LMNTD2, MAPRE3, EIF4EBP1, DENND4A, FAM227B, MEAK7, DAZAP1, GRIN2D, AGPAT1, TDP2, RC3H2, SPIN4, WDR19, MYH7, MTX1, PNPLA2, TBC1D22B, MNDA, USP9Y, ZNF254, PTBP3, ADGRG5, GOLGB1, SLC41A2, GRK2, MYO1E, CORO1A, SPATS2, CARD19, CD58, VASP, HDAC10, CBL, SUCO, MCL1, NFAT5, LRBA, AGPAT5, ERCC6L2, WNT7B, IRF1, PTAR1, CEBPG, TRIO, SETDB2, PRR12, UBAC2, RECQL4, TMEM132A, ARPC5L, TNFRSF9, CD2AP, TMEM164, WAS, IPO5, STXBP2, ATP6AP2, SCMH1, TRAIP, EIF3M, RTCB, KDSR, TSPAN18, ZNF414, RAI1, GALNT16, GPR137C, PHF20L1, IFITM1, SLC44A5, SLC31A1, ROR1, ZNF296, ZBTB6, GPC5, ARHGAP29, RAB11FIP4, MCTS1, CEP135, ZFP1, LARP7, CLBA1, ANKRD42, GAS2L3, DHRS7, TNIK, LRRC49, SH3BGRL, UQCC3, MAP10, GGT1, PTPRK, BBS4, PLD6, ZNF214, TNPO3, USP54, GALM, TMT1A, USP4, HMGA1, CHIC1, NKD2, TNFSF13B, MRTFB, PDCL3, ITPR3, MANEAL, ZP3, RAB23, KCTD3, PGGHG, SERTAD2, IQCE, ANKRD9, MYBBP1A, ZNF233, SRGAP1, RGL1, ZXDB, BCL2A1, WDTC1, HINT1, AP3M2, TAF13, ARRDC3, PARN, NBEAL2, GPR108, PGP, ZNF630, ARHGAP23, ZNF528, TRABD, PIP5K1B, BSCL2, RUNX2, SOWAHD, ABHD17A, ERO1B, TIPARP, ARMC1, TMEM63A, ACAT1, MSI2, DPY19L4, CPEB4, TRAF3IP3, KIF27, KLHL7, PGPEP1, MPV17, SV2B, PRKX, KCTD19, PLEKHO2, MYO18A, HYOU1, EPOP, SCARB2, TMEM143, ZNF175, HPS5, HS1BP3, CMTM3, TMEM41B, PIP4K2A, MTHFD2, FAM53B, HEXD, RNF41, FAAH2, SIX4, RALB, SLC25A20, IKBKB, FAM171A2, GAS2, ALDH16A1, YARS1, DDRGK1, TBCA, DOP1A, HECW2, TNFSF8, KLHDC9, ZSWIM6, MTG1, VPS50, PARP11, SBF1, MYO5C, POLR2J, ATG12, COPB2, TSPO, ZNF215, NECAP1, ZNF335, OMA1, ABCA2, GNAI2, UGGT1, EIF4ENIF1, TAF1C, DDX3Y, GSTA4, EXPH5, RNF121, IQGAP3, CHMP4B, NAA30, EWSR1, ATF2, TECR, STK33, ATP6V1G2, NPHP1, ACTN1, NFIX, SNAPC3, SNRNP48, VSIR, OAZ1, HNRNPA0, SP4, CFL2, SH3RF1, PARD3, RWDD2B, N4BP2L2, CMPK1, TRMT1L, GSKIP, POGLUT1, LRRFIP2, NTHL1, MGAT3, CEP78, RCBTB1, SLC1A5, ATP8B3, PIK3CG, TCF12, ANKDD1A, GRAP2, MCF2L2, PRR5L, CBR1, ACY3, CD164, TMEM109, LTBR, PFKP, ARRB2, LIMD2, FAM91A1, BDH2, SLC35F2, SLC7A1, RHBDF2, SLC6A20, TMEM259, CYB561D2, BIRC2, CCDC106, MFSD1, SLC25A42, CHMP6, TSNAX, CDKAL1, ST6GALNAC4, ZNF829, DDX20, KCND2, CCDC92, HMGB1, FOXP1, KCNH3, TNK2, GAB1, CTBP1, WASHC3, UNC50, GRK6, PEX12, ZFP69, COX14, GARNL3, FAM50B, CARD6, PIK3R1, GOSR1, CMTM7, ZRANB1, ASAP1, TFAP2E, EIF1B, PLAAT4, PLBD1, BAZ1A, SHE, PPP1R35, CD72, ELL3, GON4L, ARHGAP33, USP47, BLOC1S2, ANKRD33B, BAK1, PIKFYVE, HAUS7, CCDC12, MFSD11, BRPF3, CASS4, SNRPA, TBC1D9B, SPPL2B, MBP, ZNF227, SIPA1L3, TTC7A, CYP51A1, ABCA9, MIMS1, ZFYVE26, HIGD1A, ZNF483, DNAJA2, CFLAR, COASY, NOLC1, GUSB, MAP4K2, SPATA6L, FOXK1, ZFP69B, SLC67A2, COX7A2L, UBE2W, DGAT1, SH3KBP1, HDX, NAGA, PRCP, GZMB, TNFRSF10C, JMJD7, SH2D3C, INHBE, VPS35, CX3CL1, COL4A4, BCAT2, DLG5, FBXL5, DR1, ESPL1, PRKRA, MSN, MPP1, DCAF4, TOMM40, ZNF408, RRN3, CTPS2, WWC1, TAS2R14, TOP1, LARP6, CLPP, TMEM163, PCSK7, SMAD1, P2RY11, CSK, MAPK3, SEC22A, CTR9, ZSCAN30, ZNF284, C1QBP, GRK3, LSM7, MCCC1, FAM169A, MPI, MRPL23, LYLDT1, RSBN1, RPS4Y1, SLC7A11, KIF7, ZSCAN26, ARHGAP4, KIFBP, SP3, GRPEL1, SCAPER, IFT46, UBALD2, SUSD3, RASSF2, HYAL2, DIP2A, SETD7, EVI5, PPP2R3B, VIM, TLCD1, TESPA1, ZNF354A, VPS33A, MRPS15, PKD1, TMC8, HSPH1, ABCA3, SIDT2, LDLR, EXTL2, DNAJA1, CAMKK2, FBXO7, CEACAM1, POU5F1, TNFAIP1, PAIP1, POLR1E, NHERF1, MTMR1, SIRAL1, HIKESHI, AGPAT2, EDARADD, DLST, LZTFL1, ARHGAP27, PPIB, MYOCD, NFATC3, IRF7, TRIM65
